Paper: PMC9382584
Source: Rummagene, which extracts columns of genes from supplementary tables. Genes are given as human symbols even where the study used another organism, and not in the table's order.

Column: Table_1.docx-0-Target_genes
Caption: miRNAs previously selected and predicted as regulators of genes involved in the NF-κB pathway (**Supplementary Table S1)**  List of the 91 selected microRNAs predicted as NF-κB modulators and their predicted target genes (above 99%, according to TargetScan database) belonging to the NF-κB signaling pathway  Click here for additional data file
Genes (26): ABCB1, ABCB4, BAX, BCL2, BCL3, BDNF, CASP4, CD209, E2F3, EGFR, FOS, GADD45B, GATA3, MAP4K1, MMP3, MMP9, NFKBIA, PTEN, PTGS2, S100A10, S100A4, TERT, TNC, TRAF2, VEGFC, XIAP
